Source: Rummagene, which extracts columns of genes from supplementary tables. Genes are given as human symbols even where the study used another organism, and not in the table's order.

Genes (14): SMAD3, DDIT4, MAF, MEIS2, SP8, BHLHE40, ADM, CTNNB1, TP53, ASCL1, SLC2A3, NF1, FOXG1, SHISA3
Column: main.nxml--Gene
Caption: of gRNAs targeting cell-cycle regulators, glucose transporters, or transcription factors related to lineage development (**Table 1**)  Targeting Efficiencies of 14 Protein-Encoding Genes of Interest through Paired-KO in H9 hESCsADMBHLHE40DDIT4GLUT3SHISA3CTNNB1SMAD3MAFSP8MEIS2TP53NF1ASCL1FOXG1

Paper: PMC5032288
